Paper: PMC10917660
Gene lists read by software from the paper's tables and supplementary files (Rummagene). Names were converted to human gene symbols, whatever the organism studied; row order is not kept.

Column: 41586_2023_7009_MOESM3_ESM.xlsx-Supplementary_Table_2-Supplementary_Table_2_Gene-set_enrichment_analysis_for_MN_genes_within_the_various_tiers
Genes (19): ALDH2, AMOTL1, BRD7, CD55, EHBP1L1, ENTPD6, JMJD1C, LONRF3, MAP2K2, NBEAL2, RCOR2, RGCC, RHOXF1, SETD1A, SLX4, TREX1, UBASH3A, ZNF367, ZNF791

Column: 41586_2023_7009_MOESM3_ESM.xlsx-Supplementary_Table_3-Unnamed_4
Genes (71): ADAR, ALDH2, AMOTL1, ANKRD13D, ATG16L2, C10orf90, CBLIF, CCDC137, CDCA8, CDK5RAP2, CLPP, CPAP, CTCF, CYBC1, DEFB103B, DSCC1, DUSP4, DYNC1I2, DYNLL1, ELMO1, ESCO1, FAHD2A, FNIP2, GRIN1, GSK3A, IRF1, KAZN, LACC1, LSM10, LSM11, LTAP1, MAD2L2, MAP2K2, MARCHF5, MCPH1, MFRP, MFSD2B, MYSM1, PDS5B, PITPNM1, PNPO, PRMT7, PRRT2, RAD18, RCOR2, RGCC, RIPPLY3, RNF10, RPGRIP1L, RTF1, SCIMP, SETD1A, SETD4, SFXN3, SGO1, SIRT2, SLX4, SMARCAL1, SMC3, SMS, SYTL1, TGM6, THEMIS2, TMEM98, TNFAIP1, TREX1, USP33, USP4, VCF1, ZP1, ZZZ3

Column: 41586_2023_7009_MOESM3_ESM.xlsx-Supplementary_Table_6-Unnamed_1; 41586_2023_7009_MOESM3_ESM.xlsx-Supplementary_Table_6-Unnamed_2
Genes (31): ABCB6, CARS1, CRB2, CTCF, DSCC1, DUSP7, ENTPD6, HDAC8, HMX3, JMJD1C, KIF25, KLK9, MAU2, MCPH1, MED13, NAAA, NCAPH, PIAS2, RAD21, RSAD1, SETD5, SIRT1, SLC5A7, SMC3, SMC5, STAG1, TATDN3, TGFBR2, TOP3A, TRUB2, XRCC5

Column: 41586_2023_7009_MOESM4_ESM.xlsx-HEK293-Unnamed_20
Genes (1118): ABCA10, ABCB10, ABCD3, ABT1, ACAD9, ACADM, ACAT1, ACIN1, ACOT13, ACOT9, ACTB, ADAM19, ADAR, ADARB2, ADGB, ADIPOQ, AEBP1, AFG2A, AFG3L2, AGBL3, AHCTF1, AKAP17A, AKAP8, ALDH18A1, ALDH2, AMER2, ANAPC7, ANK2, ANKEF1, ANKRD17, ANKRD30A, ANXA2, ANXA5, API5, APOBEC3C, AQR, ARFGAP3, ARGLU1, ARHGAP10, ARHGAP12, ARHGAP30, ARID1A, ARID2, ARID3B, ARID4B, ARL6IP4, ASH1L, ASIC2, ASPH, ATAD2, ATAD3A, ATAD3B, ATF3, ATP1A1, ATP2B3, ATP2B4, ATP5F1A, ATP5F1B, ATP5F1C, ATP5F1D, ATP5F1E, ATP5IF1, ATP5PB, ATP5PD, ATP5PF, ATP5PO, ATP6V0A1, ATRX, ATXN7L2, AURKB, AUTS2, BACC1, BANP, BAZ1A, BAZ1B, BAZ2A, BAZ2B, BCAS2, BCKDK, BCL7B, BCLAF1, BCOR, BCORL1, BEND3, BIRC5, BLTP3B, BMI1, BMS1, BOP1, BPIFB6, BPTF, BRD1, BRD2, BRD3, BRD4, BRD7, BRD8, BRIX1, BRPF1, BRPF3, BUB3, BUD23, BUD31, C18orf21, C19orf47, C19orf53, C1QBP, C1orf35, C20orf144, C3orf38, C6orf118, CAMK2A, CAND1, CANX, CAPN15, CAPN6, CARD6, CBX1, CBX3, CBX5, CBX6, CBX8, CCAR2, CCDC12, CCDC47, CCDC51, CCDC86, CCNL1, CCT6A, CCT8, CDC40, CDC5L, CDC73, CDCA7, CDK1, CDK11A, CDK12, CDK13, CDK2, CDK5, CDK5R2, CDK5RAP3, CDKL1, CEBPZ, CELF1, CENPA, CENPC, CENPF, CENPV, CFAP57, CFL1, CHAF1A, CHAF1B, CHAMP1, CHCHD3, CHD2, CHD4, CHD7, CHI3L1, CHLSN, CHMP3, CHRAC1, CHRM1, CHRM2, CHST11, CHTOP, CIRSR, CIZ1, CKAP2, CKAP4, CKAP5, CLASRP, CLK3, CLSPN, CMAS, COIL, COL19A1, COL6A5, COX4I1, COX5A, COX5B, COX6B1, COX7A2, CPLANE2, CPNE3, CPSF3, CPZ, CRNKL1, CSE1L, CSPG4, CTCFL, CTDSPL2, CTTNBP2, CUL4B, CWC15, CWC27, CYP2U1, DAP3, DAZAP1, DBF4, DCAF13, DDB1, DDX10, DDX17, DDX18, DDX21, DDX23, DDX24, DDX27, DDX31, DDX39B, DDX3X, DDX46, DDX5, DDX50, DDX52, DDX54, DECR1, DEK, DGCR8, DHX15, DHX16, DHX30, DHX9, DIDO1, DIMT1, DKC1, DLAT, DLD, DLST, DMAP1, DNAH2, DNAH9, DNAJA2, DNAJA3, DNAJB1, DNMT1, DNMT3A, DNTTIP2, DOCK7, DPY30, DR1, DSC2, DSP, DTX4, DYNC1H1, DYNLL1, EAF1, EBNA1BP2, EDF1, EEF1A1, EEF1G, EFTUD2, EIF1AX, EIF2S1, EIF2S2, EIF2S3, EIF3L, EIF4A3, EIF5A2, ELAVL1, ELAVL2, EMG1, ENO1, EP300, EP400, ERH, ERLIN1, ERLIN2, ESF1, ESYT3, ETFB, ETV1, EXOC4, EXOSC10, EXOSC2, EXOSC5, EXOSC9, EZH2, FAF2, FASN, FASTKD3, FAU, FBL, FBRSL1, FEN1, FH, FKBP8, FLNA, FMR1, FNDC1, FOXC2, FSAF1, FTSJ3, FUBP3, FUS, FYTTD1, FZD5, GALNT5, GAREM1, GAS2L2, GATAD1, GGA1, GLE1, GLUD1, GLYR1, GNL2, GNL3, GOT2, GPC4, GSDMA, GTF2H4, GTF2I, GTPBP4, H1-0, H1-1, H1-10, H1-2, H1-3, H1-4, H2AC20, H2AC21, H2AC25, H2AJ, H2AX, H2AZ1, H2AZ2, H2BC1, H2BC12, H2BC14, H2BC18, H2BC21, H2BK1, H3-3B, H3-4, H3-7, H3C13, H3Y1, H3Y2, H4C16, H4C7, HACD3, HADHA, HADHB, HAUS8, HCFC1, HDAC1, HDAC2, HDAC4, HDGFL2, HEATR1, HELLS, HELQ, HIRA, HMGA1, HMGA2, HMGB1, HMGB2, HMGCL, HMGN1, HMGN2, HMGN3, HMGXB4, HMOX2, HNRNPA0, HNRNPA1, HNRNPA1L2, HNRNPA2B1, HNRNPA3, HNRNPAB, HNRNPC, HNRNPCL3, HNRNPD, HNRNPDL, HNRNPF, HNRNPH1, HNRNPH2, HNRNPH3, HNRNPK, HNRNPL, HNRNPM, HNRNPR, HNRNPU, HNRNPUL1, HNRNPUL2, HP1BP3, HPS6, HSD17B10, HSPA1B, HSPA8, HSPA9, HSPD1, HSPE1, HTATSF1, IDH2, IDH3B, IGF2BP1, IGF2BP2, IGF2BP3, IK, ILF2, ILF3, IMMT, IMP3, IMPDH2, INA, ING4, ING5, INO80, INPP5F, INTS1, INTS10, INTS12, INTS4, IPMK, IQGAP1, IQGAP2, IQSEC2, IRAK1, ISG20L2, ISL1, ISY1, JADE1, JADE2, JADE3, JAGN1, JPH2, JUN, KANSL1, KAT14, KAT2A, KAT2B, KAT5, KAT6A, KAT6B, KAT7, KAT8, KDM1A, KDM2A, KDM2B, KDM4C, KHDRBS1, KHDRBS3, KHSRP, KIAA1217, KIF16B, KIF20A, KIF22, KIF26A, KIF3A, KLF7, KLHL6, KMT2A, KMT2B, KMT2C, KMT2D, KMT2E, KNOP1, KPNA1, KPNA2, KRI1, KRR1, KRT1, KRT19, KRT2, KTN1, L2HGDH, LARP7, LBR, LCLAT1, LEMD3, LIG3, LIMS1, LIN28B, LIN54, LMNA, LMNB1, LMNB2, LRPPRC, LRRC36, LRRC59, LRRIQ4, LUC7L, LUC7L2, LUC7L3, LYAR, MACROH2A1, MACROH2A2, MAFG, MAGEE1, MAGOH, MATR3, MAZ, MBD2, MBD5, MCCC2, MCM4, MCM5, MCM6, MCRS1, MCTS1, MCU, MCUB, MCUR1, MDC1, MDH2, MDK, MDN1, ME2, MEAF6, MECP2, MFAP1, MICAL3, MIS18BP1, MKI67, MLLT3, MMP24, MOAP1, MPHOSPH10, MPRIP, MRM3, MRPL1, MRPL12, MRPL19, MRPL39, MRPL46, MRPL47, MRPL53, MRPL9, MRPS15, MRPS17, MRPS18A, MRPS18B, MRPS22, MRPS27, MRPS7, MRS2, MRTO4, MSH2, MSH6, MSL1, MSL2, MSL3, MT-ND5, MTA1, MTHFD1, MTHFD1L, MTHFD2, MTREX, MYBBP1A, MYC, MYEF2, MYH10, MYH11, MYH9, MYO10, MYO9B, NACA, NAT10, NAV3, NBN, NCBP1, NCBP2, NCBP3, NCOA5, NDUFA10, NDUFA2, NDUFA5, NDUFA7, NDUFA9, NDUFB3, NDUFB6, NDUFC2, NDUFS1, NDUFS3, NDUFS8, NDUFV1, NDUFV2, NECAB1, NEMF, NFIB, NGDN, NHP2, NIP7, NIPBL, NKAPL, NKTR, NLRX1, NNT, NOC2L, NOC3L, NOL10, NOL11, NOL7, NOL9, NOLC1, NOM1, NONO, NOP14, NOP2, NOP53, NOP56, NOP58, NPM1, NR2F2, NSA2, NSD2, NSD3, NSMCE2, NSMCE3, NSRP1, NUCKS1, NUCLEOLIN, NUMA1, NUP107, NUP153, NUP155, NUP160, NUP188, NUP205, NUP210, NUP214, NUP50, NUP88, NUP93, NUP98, NUSAP1, NVL, OGN, OR2J2, OSBPL8, OTOL1, OXA1L, P4HB, PABPN1, PAK1IP1, PARP1, PAXBP1, PBRM1, PCBD2, PCBP1, PCID2, PCNA, PDCD11, PDHA1, PDHB, PDHX, PDS5A, PDS5B, PES1, PEX2, PGRMC2, PHB1, PHB2, PHC2, PHF14, PHF20, PHF6, PHGDH, PHIP, PHRF1, PINX1, PITX2, PKD1L3, PLD1, PLEC, PNN, POGZ, POLDIP3, POLR1G, POLR2A, POLR2B, POLR3G, POLRMT, POM121, POM121C, PPAN, PPFIA1, PPHLN1, PPIA, PPIB, PPIF, PPIG, PPIH, PPIL4, PPP1R10, PPWD1, PRDM10, PRDM16, PREB, PRKAR2A, PRKDC, PRKRA, PRP4K, PRPF19, PRPF38B, PRPF40A, PRPF6, PRPF8, PRR12, PRR15L, PSIP1, PSPC1, PTBP1, PTBP2, PTGES3, PTPN23, PUF60, PUM1, PUM3, PURA, PWWP2A, PYCR2, RAB1A, RAB8A, RACK1, RAD21, RAD23B, RAE1, RAI1, RALY, RAN, RANBP2, RANGAP1, RARS2, RBBP5, RBBP6, RBBP7, RBM12B, RBM17, RBM22, RBM25, RBM26, RBM28, RBM34, RBM39, RBM5, RBMS1, RBMX, RBMXL1, RCC1, RCC2, RCL1, RCOR2, REEP4, REP15, REV3L, REXO4, RFC1, RFC2, RFC5, RNF40, RNPS1, RP9, RPF2, RPL10, RPL10A, RPL11, RPL12, RPL13, RPL13A, RPL14, RPL17, RPL18, RPL18A, RPL19, RPL21, RPL22, RPL23, RPL23A, RPL24, RPL27, RPL27A, RPL28, RPL29, RPL3, RPL30, RPL31, RPL32, RPL34, RPL35, RPL35A, RPL36, RPL36A, RPL36AL, RPL38, RPL4, RPL5, RPL6, RPL7, RPL7A, RPL7L1, RPN1, RPS10, RPS11, RPS12, RPS13, RPS14, RPS15, RPS15A, RPS16, RPS17, RPS19, RPS19BP1, RPS2, RPS20, RPS23, RPS25, RPS27A, RPS28, RPS3, RPS3A, RPS4X, RPS6, RPS7, RPS8, RPS9, RPSA, RRP1, RRP12, RRP1B, RRP36, RRP8, RRP9, RRS1, RSBN1L, RSF1, RSL1D1, RSL24D1, RTCB, RTN2, RTN3, RTRAF, RUVBL1, RUVBL2, RWDD4, SAFB, SAFB2, SAP18, SAP30BP, SARNP, SART1, SART3, SBF1, SC5D, SCAF1, SCML2, SDHA, SDR42E2, SEC11A, SEC63, SECISBP2, SEH1L, SELENOH, SEMA6A, SENP1, SERBP1, SETD4, SF3A1, SF3A2, SF3A3, SF3B1, SF3B2, SF3B3, SFPQ, SFSWAP, SFXN4, SGF29, SHMT2, SHQ1, SIN3A, SIX2, SKP1, SLC25A1, SLC25A13, SLC25A18, SLC25A24, SLC25A3, SLC25A4, SLC25A5, SLC25A6, SLC39A7, SLC6A9, SLF2, SLMAP, SLTM, SMAD6, SMARCA1, SMARCA2, SMARCA4, SMARCA5, SMARCC1, SMARCD3, SMARCE1, SMC1A, SMC2, SMC3, SMC4, SMC5, SMC6, SMCHD1, SMU1, SNIP1, SNRNP200, SNRNP35, SNRNP40, SNRNP70, SNRPA, SNRPA1, SNRPB, SNRPB2, SNRPG, SNU13, SNW1, SON, SORCS3, SP100, SPCS2, SPEN, SPTBN1, SRCAP, SRFBP1, SRP14, SRP9, SRPRA, SRRM1, SRRM2, SRRT, SRSF1, SRSF11, SRSF3, SRSF4, SRSF5, SRSF6, SRSF9, SSB, SSBP1, SSRP1, STAG1, STAG2, STAU2, STK10, STOML2, STRBP, STT3A, SUB1, SUCLA2, SUGP2, SUMO3, SUN1, SUPT16H, SURF6, SUV39H2, SUZ12, SYMPK, SYNCRIP, SYNE2, TADA3, TAF15, TAF3, TARDBP, TASOR, TBL2, TBL3, TBP, TCF20, TCOF1, TCP1, TDRD7, TECR, TERF2, TFAM, TFIP11, THNSL1, THOC1, THOC2, THOC5, THOC7, THRAP3, THYN1, TIMM50, TIPIN, TMA16, TMED10, TMEM126A, TMEM201, TMEM256, TMPO, TNPO3, TNRC18, TNRC6A, TOMM40, TOMM5, TOMM70, TOP1, TOP1MT, TOP2A, TOP2B, TOR1AIP1, TOX4, TP53, TP53BP1, TPI1, TPR, TPX2, TRA2A, TRAF3, TRIM13, TRIM28, TRIM33, TRIM38, TRIP12, TRIR, TRMT1L, TRRAP, TSLIG3B, TSPYL4, TSR1, TTF1, TTN, TUBA1B, TUBGCP2, TUFM, TWNK, U2AF1, U2AF2, U2SURP, UACA, UBA52, UBN1, UBTF, UHRF1, UQCRB, UQCRC2, UQCRH, UQCRQ, URB1, USP39, USP7, UTP11, UTP14A, UTP18, UTP20, UTP3, UTP4, UTP6, VAPA, VAPB, VCP, VDAC1, VDAC2, VDAC3, VEGFA, VEZF1, VIM, VRK1, WBP11, WDR3, WDR33, WDR36, WDR46, WDR64, WDR75, XAB2, XPC, XPO1, XRCC1, XRCC5, XRCC6, YEATS4, YLPM1, YTHDC1, YWHAZ, YY1, ZBTB34, ZC3H11A, ZC3H13, ZC3H14, ZC3H18, ZFP64, ZFR, ZFX, ZHX2, ZIC3, ZKSCAN5, ZMAT2, ZMYND8, ZNF22, ZNF226, ZNF260, ZNF276, ZNF280C, ZNF280D, ZNF292, ZNF311, ZNF324, ZNF440, ZNF445, ZNF48, ZNF512, ZNF513, ZNF561, ZNF577, ZNF596, ZNF605, ZNF616, ZNF638, ZNF644, ZNF652, ZNF687, ZNF714, ZNF717, ZNF746, ZNF765, ZNF768, ZNF813, ZNHIT1, ZRANB2

Column: 41586_2023_7009_MOESM4_ESM.xlsx-acetylome_cross_expt_cell_line-Unnamed_6
Genes (81): ACIN1, ATXN7L2, BAZ1A, BAZ1B, BCLAF1, BCORL1, BRD1, BRD8, CBX8, CDK13, CHAF1B, CHAMP1, DDX24, DDX5, DHX15, DHX16, GNL2, H1-1, H1-2, HNRNPC, HNRNPM, HNRNPU, IK, INTS12, JADE1, KAT6A, KAT6B, KAT7, KAT8, KMT2A, KRR1, LIG3, MECP2, MFAP1, MLLT3, MPHOSPH10, MSL2, MYC, NIPBL, NKTR, NPM1, NUCLEOLIN, NUMA1, NUSAP1, PARP1, PHIP, PITX2, PPIG, PSIP1, RALY, RBM17, RBM26, RFC1, RPS11, RRS1, RSF1, SAFB, SAFB2, SF3A1, SF3B1, SMARCA1, SMARCA5, SNRNP40, SON, SRFBP1, SSRP1, STAG2, SURF6, TFIP11, THOC2, THRAP3, TRIM33, U2SURP, UTP11, XPC, YEATS4, ZC3H11A, ZC3H18, ZFP64, ZNF292, ZNF638

Column: 41586_2023_7009_MOESM8_ESM.xlsx-Figure_3_b-Unnamed_1
Genes (7): CARS1, DSCC1, KIF25, PDS5A, SIRT1, TGFBR2, WAPL
